Source: Rummagene, which extracts columns of genes from supplementary tables. Genes are given as human symbols even where the study used another organism, and not in the table's order.

Genes (30): ACAA2, ASS1, ATP2A2, CPS1, DDX17, DDX39A, DPM1, EEF1A1, EEF2, GNB2, HNRNPK, KRT8, LIG3, LMNA, MYH10, NAT10, PARP1, PDHA1, PLEC, PRKDC, RAB14, RAB1A, RAB2B, RPL24, RPS27A, RSL1D1, SLC25A11, SLC25A4, SUPT16H, TIMM44
Column: JCB_202101021_TableS1.xlsx-Overlap_with_Martello_et_al-HGNC_symbol
Caption: both KO cell lines and confirmed in two separate experiments (Fig. S2 A and **Table S1**)  shows raw proteomic data and a list of potential NERL4 targets  Click here for additional data file

Paper: PMC8932523 (part 3 of 3)
